Paper: PMC12039104
Gene lists read by software from the paper's tables and supplementary files (Rummagene). Names were converted to human gene symbols, whatever the organism studied; row order is not kept.

Column: 12864_2025_Article_11601.nxml-Table_2-GO_terms
Genes (6): ANGPT2, LRRTM2, PLAG1, PRKG1, SPI1, YAP1

Column: 12864_2025_11601_MOESM3_ESM.xlsx-PSGs-Table_S3_Positive_selection_genes_detected_in_large-bodied_snakes_using_branch-site_models
Genes (19): ASF1A, ASIC1, CBLN4, DNAJC27, ELOVL5, EVA1A, GRPEL1, KCNJ4, LRRC10B, MECOM, MGAT1, NFATC2, PIM1, RAMP1, SMAGP, SPRY1, STARD4, TEN1, XPO4

Column: 12864_2025_11601_MOESM3_ESM.xlsx-BSAGs-Gene
Genes (73): ACOX1, AMDHD1, ANGPT2, ASB5, B4GALT2, C1orf146, CAPS, CIMIP2C, CLRN1, COMMD1, CYB561D2, CYLD, DSC1, DYNC1I2, EDIL3, EEF1AKMT1, EIF2B2, ENPP7, ERCC8, FBXL15, FBXO36, GALNTL6, GCG, GIPC2, GPR180, HELT, HOXC5, INSIG1, IVNS1ABP, KGD4, KLC1, LRRC10B, LRRTM2, LTO1, MGAT1, MGAT4B, MKRN2OS, MYO1B, NFE2L1, PIM1, PLAG1, PRIMA1, PRKG1, PTP4A1, RASSF1, RNF7, SARNP, SBSPON, SCAMP1, SETD7, SGSH, SLC25A16, SLC25A21, SLC25A29, SLC35A4, SLC9A9, SPI1, SPRED2, SPRY1, TAGLN3, TMEM35B, TMEM53, TRAF2, TSPAN7, TXNL1, UNK, XPO4, XPOT, YAP1, YES1, ZBTB14, ZBTB18, ZDHHC5

Column: 12864_2025_11601_MOESM4_ESM.xlsx-RSGs-Table_S4_Rapidly_evolving_genes_detected_in_large-bodied_snakes_using_branch_models
Genes (56): ANGPT2, ANTKMT, AP1AR, ARL5B, ASF1A, ATPSCKMT, BCL11B, BORCS7, CBLN4, CDCP2, CDK3, CDK8, CDR2L, CLDN20, CTXN2, DDAH1, DHRS7, DIO2, DNAJC27, GABRB3, GPR22, GPR61, LRRC10B, METAP1D, MGAT1, MRPS28, NADK, ORMDL2, PHB2, PIM1, PTK2, PUM2, RAMP1, RAPSN, RPS7, RYBP, SEC61G, SLC68A1, SMAGP, SMIM30, SNRPG, SOD2, SPRY1, SSTR5, STK32C, SYT7, TALDO1, TEN1, TLCD4, TLL1, TMEM14C, TMEM35B, TOMM7, TSPAN4, WDR12, XPO4
